Paper: PMC3205746
Gene lists read by software from the paper's tables and supplementary files (Rummagene). Names were converted to human gene symbols, whatever the organism studied; row order is not kept.

Column: IJPRO2011-145010.nxml--Gene_symbol
Caption: counts for ALDH1A1 relative to most other cell lines, and relative to other ALDHs (**Table 2**)  Identified Aldehyde Dehydrogenases in cell line H522ALDH16A1ALDH18A1ALDH1A1ALDH1A3ALDH1B1ALDH1L2ALDH2ALDH3A1ALDH3A2ALDH4A1ALDH5A1ALDH7A1ALDH9A1
Genes (13): ALDH16A1 ALDH18A1 ALDH1A1 ALDH1A3 ALDH1B1 ALDH1L2 ALDH2 ALDH3A1 ALDH3A2 ALDH4A1 ALDH5A1 ALDH7A1 ALDH9A1
